Paper: PMC8814714
Gene lists read by software from the paper's tables and supplementary files (Rummagene). Names were converted to human gene symbols, whatever the organism studied; row order is not kept.

Column: DM2022-9621701.nxml--Immune_cells
Caption: showed that KIF4A expression correlated with the expression of most immune cell marker genes (**Table 2**)  Correlation analysis between KIF4A and related gene markers of immune cellsCD8+ T cellCD8BT cell (general)CD3ECD2B cellCD79AMonocyteCSF1RTAMCD68IL10M1 macrophageIRF5PTGS2M2 macrophageVSIG4MS4A4ANeutrophilsITGAMCCR7Natural killer cellKIR2DL3KIR2DL4KIR3DL1KIR3DL2KIR3DL3KIR2DS4Dendritic cellHLA-DQB1HLA-DRAHLA-DPA1CD1CNRP1ITGAXTh1 cellSTAT4STAT1IFNGTNFTh2 cellSTAT6STAT5AIL13Tfh cellIL21Th17 cellIL17ATreg cellCCR8STAT5BTGFB1T cell exhaustionCTLA4LAG3HAVCR2GZMB
Genes (42): IL10 VSIG4 STIM1 TGFB1 TNF HLA-DQB1 PTGS2 STAT5B CCR7 IL13 CD1C CTLA4 KIR3DL3 CD3E IL21 CSF1R LAG3 ITGAM KIR2DL3 IFNG STAT1 HLA-DPA1 KIR2DS4 ITGAX STAT4 CD68 KIR2DL4 CCR8 CD79A IL17A HAVCR2 IRF5 STAT5A HLA-DRA GZMB MS4A4A CD2 KIR3DL1 CD8B STAT6 NRP1 KIR3DL2
